Paper: PMC9823068
Source: Rummagene, which extracts columns of genes from supplementary tables. Genes are given as human symbols even where the study used another organism, and not in the table's order.

Column: 10048_2022_Article_703.nxml--Locus_name; 10048_2022_Article_703.nxml--Gene
Caption: 30 mutations in different causative genes with autosomal recessive inheritance pattern. A total of **2**  Classification of enrolled genesPPT1TPP1CLN3CLN5CLN6MFSD8CLN8CTSDCTSFKCTD7CLCN2YIF1BPLA2G6
Genes (13): CLCN2, CLN3, CLN5, CLN6, CLN8, CTSD, CTSF, KCTD7, MFSD8, PLA2G6, PPT1, TPP1, YIF1B
